Paper: PMC8046804 (part 5 of 8)
Gene lists read by software from the paper's tables and supplementary files (Rummagene). Names were converted to human gene symbols, whatever the organism studied; row order is not kept.

Column: 41467_2021_22478_MOESM11_ESM.xlsx-Del_Asian-TCGA-Unnamed_8
Caption: by DNA copy-number alterations at focal level were the amplifications of ERBB2 (17q17q12), WHSC1L1 (**8**)  Supplementary Data 8
Genes (1609): AHCYL1, LRRC47, LTAP1, ELAPOR1, PPIH, BGLAP, TEDDM1, CORT, SYT11, KTI12, TGFBR3, NFYC, CD58, CFHR4, QSOX1, PRAMEF17, DNASE2B, CYP2J2, PIAS3, ZNF362, GPR52, HCRTR1, SCAMP3, ZFYVE9, PLEKHM2, GON4L, NUDC, GNG5, RPS8, MIIP, LRRC40, TMEM278, RBP7, TPRG1L, NCMAP, VSIG8, HPCAL4, EFCAB7, TMED5, KDM4A, ZNF684, SERPINC1, RPS6KA1, SLC2A5, SLC35D1, S100A9, OTUD3, OR6Y1, RUMY4, ADGRL2, CASP9, ROR1, AP4B1, TMEM69, VPS45, SPRR2G, TSACC, NPPA, OR4F5, POU5F1B, POU2F1, TMEM167B, AMY2A, AK5, SEMA6C, LRIG2, PLA2G2A, SHC1, CFH, VAMP4, CFAP144, PRAMEF1, FNBP1L, TUFT1, ADAM15, MTHFR, PRXL2B, MTF1, LCE1B, ZFP69, ADAMTS4, ADAMTSL4, KCNN3, RCC2, FCRL1, PYGO2, METTL13, CD160, LEPROT, SLAMF1, OR4F3, DCST1, KLHL20, FCGR2B, NUDT17, CD5L, ANKRD13C, RHOC, RUNX3, SLC25A24, RUMY2, LCE3C, MOB3C, TENT5C, CTNNBIP1, BEND5, MIGA1, CRTC2, TPM3, CLCN6, METTL25B, DRAM2, FCGR2C, ID3, LRRC8D, MTMR11, PIGM, C1orf94, GSTM4, DDX20, TP73, TUT4, F5, ATP1B1, ENO1, ATPAF1, SDHB, LMNA, ATF6, CHD1L, CHRNB2, PRPF38B, GSTM5, VPS13D, ZCCHC17, FAM151A, F13B, PRKCZ, HSD17B7, HSPB7, STK40, IFI44, BARHL2, BSDC1, HP1BP3, MRPS21, FAM110D, MORN1, KIRREL1, TM2D1, ZBTB40, ANKRD35, LHX8, LRRC41, FOXD3, ASB17, CYB5R5, BRINP3, CGN, GLIS1, EPHA10, TSSK3, CDC73, PRAMEF18, ZBTB37, CDK11B, KLF17, DUSP23, POLR3GL, TMEM82, PEX11B, SELENON, PDE4B, LRRC8C, PTGFR, ASAP3, TOE1, SPRR4, TCHHL1, KNCN, TCHH, ERICH3, KCNQ4, RFX5, CAMK2N1, CEPT1, KCNC4, MRPL37, LRRC7, BSND, LCK, OLFML2B, TAF13, SLC22A15, PMVK, HSPG2, CKS1B, PPIE, POLR3C, TNFRSF8, TNR, FNDC7, PLK3, PRMT6, HES4, SLC2A1, SNRNP40, EPHA8, ARHGEF16, GADD45A, PRRX1, TNFRSF14, CD48, LRRC42, LINGO4, SPRR3, AGL, TSHB, WNT4, PERM1, IL22RA1, SIKE1, SHISA4, DISP3, ILF2, C1orf162, EPHX4, CFAP74, SHCBP1L, PIGV, EFCAB14, RPTN, CHIA, RCAN3, GALE, SLAMF6, YIPF1, EXTL1, STRIP1, PPIAL4A, CROCC, SNAPIN, PTCH2, ACTL8, CFAP57, STX6, CD244, GPATCH4, SPRR2B, ECE1, HPCA, CCDC17, PRKAB2, PODN, DEPDC1, PRAMEF13, TNFAIP8L2-SCNM1, FBXO44, PRDM16, HAO2, NBPF3, KDM1A, CENPS-CORT, C1orf226, LCE2A, TTC24, RER1, SLC66A1, GPATCH3, TMEM51, CD1B, ACOT11, PRAMEF9, RSBN1, EVI5, GABRD, KIFAP3, RO60, LRP8, TNFRSF4, NEK7, EYA3, C1orf21, CTBS, MRTO4, CD101, COL8A2, MAD2L2, TMEM59, TRIM63, RGS18, FDPS, CTRC, AUNIP, ECHDC2, TRIM33, NR1I3, RAVER2, ZNF593, HEYL, IGSF9, RSRP1, NHLH2, GJB5, NASP, AK4, PIP5K1A, OMA1, C1QC, ARHGEF19, IFFO2, PDPN, KCNJ9, CATSPER4, MACF1, KCNJ10, AMPD2, SYCP1, UBE2J2, PPIAL4F, TRNAU1AP, EXO5, GPR157, UBIAD1, CELA3B, GJA4, KLHDC7A, PSMB2, ACP6, S100A13, GBP4, PADI2, HS2ST1, MNDA, ZNF687, AHDC1, TSPAN2, MAN1A2, FYB2, GBP2, NDUFS2, NOC2L, CFAP126, IFT25, SOAT1, PLOD1, LY9, RCC1, PLA2G4A, THEMIS2, OR6P1, EPHA2, ANKRD65, FCGR1A, RNF19B, HNRNPR, MACO1, HIPK1, HMGN2, LCE3B, NTNG1, EPB41, LCE4A, FLG2, MEX3A, SYNC, SESN2, KCNT2, TNN, MYSM1, RALGPS2, CLSTN1, OR10R2, AGO4, PLA2G2D, JTB, RHD, YRDC, RC3H1, TPR, IL23R, FAM20B, PLEKHN1, RNF207, LCE1E, CELA3A, MMEL1, S100A10, RGS13, SSR2, ENTREP3, LURAP1, CFHR3, TCEANC2, PRCC, LENEP, MAEL, DDOST, CMPK1, CYP4X1, ATAD3A, CCDC24, FHL3, PSMB4, IVL, TLCD4-RWDD3, ASH1L, PTP4A2, PMF1, LIN28A, IFI44L, CASQ2, ATXN7L2, ATAD3C, PATJ, APOBEC4, MTX1, LCE2B, C1orf54, CDCA8, PRPF38A, ABL2, AMY1B, LHX9, USP21, HMGCL, DVL1, GSTM1, RPF1, TMEM200B, POMGNT1, COPA, NBPF15, ANGPTL1, CACNA1E, CD164L2, TYW3, OLFML3, NFIA, HTR1D, REG4, HDAC1, SPRR2D, CTH, MEF2D, MLLT11, KIAA2013, DR1, GPR37L1, SZT2, C2CD4D, SPAG17, DPH2, ADGRB2, TOR1AIP2, DYNLT5, MIER1, HDGF, DHDDS, H2BC18, KIAA0319L, PLEKHO1, TMEM125, SRGAP2B, NHLH1, TMCO4, SLC35E2B, CSDE1, CTSK, XCL2, LCE2C, H2AC18, CDC42SE1, SRRM1, CPLANE2, MCOLN3, IQCC, ZBTB41, MUC1, PLA2G2F, CIMAP3, POU3F1, CD1C, ELAVL4, CASZ1, PRG4, ZRANB2, FNDC5, LCE2D, TAS1R3, RNF223, CFAP107, ANP32E, LIX1L, MXRA8, PRDM2, DCAF8, AKR7L, MOV10, UTP11, CASQ1, FRRS1, SLC30A7, HES5, CELA2B, SAMD13, CLCC1, CACNA1S, CPT2, BLZF1, TESK2, UBXN10, NPHS2, PPIAL4D, TTF2, RSPO1, ARTN, MTFR1L, OR10K2, CREB3L4, VPS72, F3, SRSF11, NUF2, GABPB2, KIF14, ZBTB8B, PADI3, FAAH, WDR3, PMF1-BGLAP, KDF1, VAMP3, TMEM61, AMY2B, MCOLN2, LCE1F, TMEM9, MPZL1, CLDN19, LYSMD1, SLC71A1, SNX27, FCGR3A, PCSK9, PIK3CD, RGS1, TRIM62, ISG15, MUTYH, FAM163A, ARPC5, BRDT, SF3B4, AGMAT, UQCRH, AIRIM, S100A3, GIPC2, ACTRT2, IPO13, NBPF1, CNR2, H3C13, ZNF648, PAQR6, MNMIP1, GJB4, NBPF14, HES3, THEM5, LRRC71, PRKAA2, ST6GALNAC3, FMO4, MUL1, MFN2, DNAJC11, WDR77, COP1, CAP1, CD2, RPL22, CDC42, DFFB, PEX14, OR6K2, TNNI1, ZZZ3, ELOVL1, KIAA0040, SEC22B, FUBP1, SLC35A3, ADAR, LCE3D, GPX7, ZSWIM5, SH2D2A, VHLL, UROD, SPRR2A, SORT1, SRM, CAPZA1, PRPF3, EPS8L3, FCRLB, AURKAIP1, C1orf53, ETV3L, PFDN2, TENT5B, PSMA5, SLFNL1, CRNN, TMCO2, CCDC27, ASTN1, FASLG, TXNIP, OR4F29, ESPN, FLAD1, INTS11, ORC1, YBX1, AADACL3, CRYBG2, FPGT-TNNI3K, ALDH9A1, KCNA10, RGL1, PPP1R8, TIE1, HAX1, RGSL1, GBP7, OXCT2, GBA1, CRYZ, TMCO1, KCNA2, TAF12, CEP350, RPS27, LMX1A, TAS1R2, EXTL2, SLC19A2, ERRFI1, ZBTB8A, ST7L, PTAFR, RNPC3, PTGFRN, YY1AP1, SFN, FMO2, STMN1, ZMPSTE24, PRAMEF4, VAV3, JAK1, MYCBP, PPCS, PLPPR5, CTTNBP2NL, GPBP1L1, CCDC18, RPL5, LAMTOR5, EBNA1BP2, POGK, LEPR, COLGALT2, DNAI4, SH3BGRL3, TRAPPC3, S100A2, RNF2, ANKRD34A, MANEAL, RAB13, GJA9, UBXN11, PSRC1, APH1A, PPOX, NBL1, GNL2, ZNHIT6, RHBDL2, PDZK1IP1, PAPPA2, SKI, OSCP1, SCMH1, USP24, MAST2, NIT1, NCF2, SCNN1D, CDC14A, ST6GALNAC5, GCLM, LCE1D, ATP1A2, IL12RB2, TFAP2E, AMIGO1, MROH7, SLAMF8, SMPDL3B, BCL10, RNF115, ZNF326, SELP, TTC4, SFPQ, DCDC2B, KLHL27, EMC1, CA14, FAAP20, GNB1, CA6, DCLRE1B, SLC25A34, CD1E, TRNP1, UCK2, PINK1, NME7, DCST2, MGST3, TSEN15, UBE4B, PRAMEF7, DNAJB4, TNFRSF9, MYBPHL, TTC34, KLHL21, FCGR2A, SLC9A1, MPZ, YTHDF2, GLMP, VWA5B1, RTCA, LAMTOR2, DPM3, OR6K6, ADCY10, C1orf159, PHF13, OPRD1, HCN3, MROH9, GPN2, FBXO2, GPR161, RABGGTB, HES2, TDRD5, CLCA4, SNX7, DPT, MYCL, DMRTA2, CCN1, INAVA, EPHB2, SERINC2, SUCO, FIRRM, GPR3, SERBP1, ITGB3BP, NBPF11, MFAP2, GMEB1, FCRL5, UBAP2L, RGS2, MRPL20, ETV3, OR10T2, MINDY1, TMEM54, ABCD3, LAMC2, MRPS15, CHD5, PTPRC, CD1D, SLC25A33, C1orf174, RGS21, SPATA6, C8B, RIMS3, S100A7, CYP4A11, SH3GLB1, LRRC52, CRCT1, H2AC21, CYP4B1, DENND2C, CC2D1B, FMO1, RPL11, SLC44A3, IQGAP3, ZYG11B, ZNF644, FCRL3, ASPM, ELOA, OAZ3, TMEM35B, H2BC21, NMNAT2, CCDC163, BTBD19, INKA2, THBS3, GPHRA, CNN3, OR10J1, CEP104, PRAMEF22, ARHGEF10L, ZNF436, HMGCS2, SWT1, PTGS2, GNAT2, DDR2, COL16A1, NECAP2, PGLYRP3, RHBG, OR10X1, GPR88, SFT2D2, PADI1, RNF11, KHDRBS1, RGS4, OVGP1, SLC6A17, S100A11, SYTL1, PLA2G2E, CLCA1, PCP4L1, LCE5A, SCP2, PRDX1, NT5C1A, NEXN, CDKN2C, FMO5, CFAP141, MEAF6, USP33, C1orf185, TDRKH, SELL, SMAP2, PRAMEF14, HRNR, CSF1, PAFAH2, SGIP1, LAD1, COL9A2, ALX3, CHI3L2, PDC, MRPS14, LHX4, SPRR1A, CFAP276, BMP8B, DCAF6, GUCA2B, MTF2, GJB3, ARID1A, B3GALT6, OR10Z1, SLC16A1, AADACL4, PSMD4, SH2D1B, BCAN, PRAMEF8, RORC, CHTOP, SRSF4, CDA, LUZP1, ADPRS, GPR25, KIF2C, SLC39A1, NRDC, NKAIN1, LMOD1, C1orf146, HSD3B2, UCHL5, ZNF697, CELSR2, PAQR7, OR4F16, CD52, ICMT, NBPF4, C1orf52, FBLIM1, CIART, ACKR1, GJA8, SDF4, BNIPL, LSM10, PTPRU, CACYBP, FCER1A, CDC20, DNTTIP2, ZYG11A, LCE1A, IGSF8, C1QTNF12, BEST4, H2AC20, SF3A3, PEX10, PHLDA3, RAB3B, SLC2A7, S100A1, HMGB4, NPL, USP48, UBR4, PEX19, RXRG, AGO1, RBM15, THRAP3, P3H1, LPAR3, STX12, MATN1, PRAMEF20, XKR8, RHCE, TAS1R1, RWDD3, ADORA3, ODF2L, GBP3, TMEM39B, MCL1, EIF3I, FCN3, ALPL, RAB25, CENPL, TIPRL, KCNA3, GDAP2, NBPF6, LRRIQ3, CD84, DNAJC8, HOOK1, C1orf122, HAPLN2, PRDX6, AGRN, SPRR2F, FBXO42, SSX2IP, C1orf141, SLAMF9, CRB1, SH2D5, PKP1, CERS2, FAM78B, BTF3L4, PLEKHG5, PER3, CIROZ, TMEM52, METTL18, L1TD1, UBL4B, SRARP, SYPL2, IER5, PBX1, TTLL7, C1orf87, TARDBP, ATP1A4, ARHGEF2, TLCD4, F11R, NTRK1, SYT6, PRAMEF15, TTC39A, H4C14, MAN1C1, KLHDC9, RBMXL1, DAB1, GBP1, SPTA1, MICOS10-NBL1, NADK, ZMYM4, HNRNPCL1, DFFA, MMP23B, NOTCH2, CD247, FCGR3B, ERI3, H6PD, RBM8A, DLGAP3, ARHGAP29, PRAMEF2, ST3GAL3, GPHRB, PADI6, S100A6, PLA2G2C, DENND1B, IFNLR1, TOMM40L, S100A14, IL6R, MMACHC, PNRC2, CRP, CTPS1, S100A8, C1orf50, TMEM201, ATP5PB, RBBP4, FAM43B, VTCN1, PRUNE1, RASAL2, COA7, CEP85, TDRD10, GNG12, FGGY, PITHD1, SLC16A4, DENND2D, LRRC8B, TNFSF18, ENSA, NRAS, RLF, CALML6, LCE3A, RERE, ZSCAN20, TOR3A, ITGA10, SPRR2E, NES, DEDD, PEF1, SLC9C2, H2AC19, NDUFS5, PRAMEF6, GOLPH3L, ELF3, CFHR1, PPM1J, FAM167B, CAMTA1, SV2A, WARS2, SLC25A44, HYI, VCAM1, AMPD1, OSBPL9, TMEM53, NUP210L, DOCK7, SASS6, ALDH4A1, DHCR24, KRTCAP2, MAGI3, B4GALT2, SMIM12, DNALI1, ITLN2, SHISAL2A, CACHD1, SLC44A5, NR0B2, IGSF21, PTPRF, PPT1, SDHC, MAB21L3, H3C15, GSTM2, MAP7D1, STPG1, EDEM3, RIT1, DENND4B, TMOD4, INPP5B, ZMYM1, PTGER3, IGFN1, TNFSF4, TOR1AIP1, LELP1, AQP10, CLCNKA, STXBP3, PHACTR4, FBXO6, COL11A1, PRAMEF5, ATP5IF1, NEGR1, CCDC28B, CDC7, COL24A1, AK2, RPA2, NECTIN4, NGF, SYDE2, CYP4A22, CELF3, MARCKSL1, ERMAP, ANGPTL3, EIF2B3, HFM1, UAP1, RAP1GAP, MR1, CCDC30, LYPLA2, NR5A2, AKR1A1, CRABP2, IGSF3, SPATA21, SLC45A1, EPS15, ADAM30, LDLRAD2, TIMM17A, FOXJ3, PGLYRP4, OLFM3, TTLL10, GSTM3, MPC2, CZIB, PIK3R3, PRAMEF12, C8A, RGS5, EFNA3, SPATA46, RNPEP, UBE2Q1, ATP8B2, TRIT1, KPNA6, RNF186, HTR6, SLC6A9, ATP13A2, SMCP, ARHGAP30, PTPN22, CFAP45, TNFRSF18, CD53, GLRX2, SYF2, C1orf216, THEM4, TAL1, ZMYM6, LMO4, AXDND1, MSH4, DBT, EEIG2, RIIAD1, HIVEP3, RGS8, SMG5, SLAMF7, KYAT3, TXLNA, SELENBP1, OTUD7B, PKLR, PI4KB, CAMSAP2, OR6N2, TRMT13, PROK1, WASF2, FAM76A, ZC3H12A, AGTRAP, MEGF6, NCDN, ARHGEF11, SLC5A9, AJAP1, CYB561D1, DMBX1, SELE, SEMA4A, FMO3, INSRR, PRKACB, C1QA, FOXD2, TTC22, TEX38, OR10K1, YARS1, NOL9, ANKRD45, B4GALT3, TSLIG1, LAMC1, SPEN, RABGAP1L, CLIC4, GBP5, MRPL9, HMCN1, WNT2B, CELA2A, LRIF1, CCDC190, FAM131C, S100A5, SETDB1, TAGLN2, KAZN, INSL5, ACOT7, H4C15, LAPTM5, BCL9, NHSL3, ANXA9, PRAMEF11, ZNF691, KIF17, CREG1, XCL1, PIGC, VANGL2, KIF21B, DIPK1A, GRIK3, NAXE, RCSD1, SZRD1, GLMN, AMY1A, KCND3, RGS16, RPRD2, CCDC181, PLCH2, HSPA6, PPIAL4C, RNF220, S100A4, SNIP1, MFSD2A, PPIAL4E, SLC1A7, DMRTB1, MSTO1, SPOCD1, TNFRSF1B, ALG6, PDE4DIP, EIF4G3, HORMAD1, EXOSC10, FOXE3, FCRL6, DNAI3, FUCA1, CITED4, PADI4, BCAR3, PPIAL4G, EFNA1, TBX19, FABP3, TMEM50A, JUN, FPGT, PIGK, KCNAB2, SSBP3, LZIC, ITLN1, ZNF683, GNAI3, UFC1, WLS, FCRL4, DPH5, GPA33, TADA1, MECR, KIAA1614, RRAGC, ANGPTL7, GPR153, SPSB1, KLHL17, ZDHHC18, ZBTB48, IVNS1ABP, DPYD, DHX9, CPTP, ZFP69B, RUSC1, CIMAP2, SLC50A1, LCE6A, HSD3B1, EDN2, RNASEL, LDLRAD1, TIPE2, GTF2B, OR10J5, TRIM46, EFNA4, PRAMEF19, OR6N1, PYHIN1, NBPF9, SHE, CLCNKB, TCEA3, ATP1A1, TMEM240, EFHD2, UBE2U, PANK4, S1PR1, CSF3R, SLC27A3, PRRC2C, PABPC4, DIRAS3, POGZ, PHTF1, SLC30A2, FLG, MICOS10, DRAXIN, RAD54L, CYP4Z1, SMG7, PALMD, GLUL, CADM3, DIO1, MAP3K6, MKNK1, MIB2, PHGDH, NCSTN, DDI2, LRRC39, NBPF10, CCNL2, TRIM45, S100A16, HPDL, DNM3, ZMYND12, TARS2, GRHL3, PRAMEF10, CLSPN, FCER1G, PAX7, USP1, TMEM222, CAPZB, RPAP2, PHC2, CFHR2, ATP6V0B, RAP1A, CLK2, ABCA4, S100PBP, FAF1, CCT3, ZNF281, FNDC10, SVBP, DDAH1, S100A12, LDLRAP1, PARK7, ATAD3B, GJA5, GPR61, NSUN4, PUSL1, ZBTB17, SPRR1B, OR6K3, C1orf210, MASP2, DARS2, NPR1, PBXIP1, PARS2, MYOC, AKIRIN1, NOS1AP, DNAJC6, PUM1, GATAD2B, WDR47, FCRLA, TSTD1, ODR4, PLPP3, AKNAD1, CTSS, TRMT1L, ARNT, HECTD3, WRAP73, CSRP1, LCE1C, KIF1B, NPHP4, BRINP2, NDC1, NTMT2, GFI1, CLCA2, ILDR2, C1QB, TINAGL1, MTOR, GUCA2A, CFHR5, PGD, NIPAL3, AKR7A2, C1orf105, VWA1, SEC16B, APOA2, AKR7A3, TXNDC12, SCNM1, TAFA3, UTS2, UBQLN4, DUSP12, UHMK1, MRPL24, IFI6, TMEM79, KANK4, ALG14, HENMT1, TNNT2, SDC3, CDCP2, SCYL3, FGR, IPO9, ISG20L2, RAB42, DAP3, BOLA1, RPE65, KPLCE, LCE3E, DHRS3, AGBL4, ZBTB7B, TEX35, TBX15, PKN2, MED8, PRR9, VANGL1, PLA2G5, ATP6V1G3, MAGOH, TNFRSF25, KHDC4, UQCRHL, WDTC1, INTS3, MYOM3, SRSF10, PLPPR4, B3GALT2, RXFP4, AIM2, ECM1, NMNAT1, ACBD6, CDK11A, TNNI3K, THAP3, HJV, ACAP3, AGO3, BMP8A, BTBD8, TACSTD2, GORAB, PTBP2, ADGRL4, E2F2, USF1, DYNLT4, GPSM2, DDX59, STIL, IFI16, NPPB, PEAR1, XPR1, MPL, ACADM, EVA1B, DMAP1, LRRC38, GBP6, PEA15, TMEM234, BCL2L15, FCRL2, NIBAN1, APCS, CNKSR1, ATG4C, PDZK1, S100A7A, SAMD11, BCAS2, RIMKLA, AMY1C, FHAD1, PGM1, CSMD2, KPRP, MED18, H3C14, TSPAN1, NAV1, TEKT2, PDIK1L, CD1A, ARMH1, C1orf56, SSU72, DNAJC16

Column: 41467_2021_22478_MOESM11_ESM.xlsx-Del_Asian-TCGA-Unnamed_9
Caption: by DNA copy-number alterations at focal level were the amplifications of ERBB2 (17q17q12), WHSC1L1 (**8**)  Supplementary Data 8
Genes (100): CLDN25, C11orf65, IL18, FDXACB1, HTR3B, REXO2, DDX10, ANKK1, DRD2, POU2AF2, ZW10, HOATZ, PPP2R1B, MSANTD4, USP28, DLAT, KMT2A, SIK3, IL10RA, CADM1, AASDHPPT, HSPB2, PIH1D2, MPZL2, TTC12, APOA5, ZPR1, RAB39A, PCSK7, BACE1, ALKBH8, SCN2B, NXPE1, TAGLN, CWF19L2, FXYD2, NKAPD1, HTR3A, CUL5, BCO2, NXPE4, MPZL3, CD3G, TEX12, C11orf87, RBM7, ACAT1, CRYAB, SIK2, POU2AF1, PTS, JAML, ALG9, FDX1, RNF214, DSCAML1, SDHD, KBTBD3, CD3D, SLC35F2, LAYN, SLN, TMPRSS5, RDX, APOA1, SCN4B, GUCY1A2, ELMOD1, C11orf52, BTG4, ZBTB16, PLET1, PAFAH1B2, FXYD6-FXYD2, TTC36, CFAP68, APOC3, TMPRSS4, TMPRSS13, NNMT, CD3E, FXYD6, C11orf71, UBE4A, EXPH5, BUD13, ATM, POGLUT3, SIDT2, ZC3H12C, ATP5MG, NXPE2, POU2AF3, NCAM1, CEP164, NPAT, TIMM8B, ARHGAP20, DIXDC1, APOA4

Column: 41467_2021_22478_MOESM11_ESM.xlsx-Del_Asian-TCGA-Unnamed_10
Caption: by DNA copy-number alterations at focal level were the amplifications of ERBB2 (17q17q12), WHSC1L1 (**8**)  Supplementary Data 8
Genes (21): EPS8, SMCO3, ARHGDIB, LMO3, PTPRO, C12orf60, MGST1, GUCY2C, STRAP, ERP27, RERG, PDE6H, ART4, WBP11, H4C16, H2AJ, ATF7IP, DERA, PLBD1, MGP, SLC15A5

Column: 41467_2021_22478_MOESM11_ESM.xlsx-Del_Asian-TCGA-Unnamed_12
Caption: by DNA copy-number alterations at focal level were the amplifications of ERBB2 (17q17q12), WHSC1L1 (**8**)  Supplementary Data 8
Genes (1088): ARHGEF18, IGFLR1, GARIN5A, ZNF414, PLEKHF1, ZFP36, KLHL26, PSPN, ZNF575, CEACAM8, SH3GL1, UBXN6, RFX1, CA11, LGALS16, CBLC, NACC1, AP2S1, SPTBN4, ZNF77, GNA11, ZNF709, HCN2, ZNF223, EPHX3, SYNGR4, RABAC1, IZUMO2, MRI1, MBD3L3, OR10H3, VAV1, IGSF23, TMEM160, FUT6, ZNF700, CD177, TDRD12, ODAD1, BORCS8, KCNN4, MAP2K2, DAPK3, ZNF569, NXNL1, YJEFN3, MBD3L1, RTN2, KXD1, PDE4C, PALM, PRDX2, IFNL3, FLT3LG, ZNF181, HCST, GNG7, ADGRE2, ZNF844, OR10H2, EGLN2, ARHGAP35, AZU1, CIB3, STX10, LRFN1, ZNF90, GIPR, ZNF429, CGB5, OR7C2, SHKBP1, WDR83, BLVRB, SLC7A9, OR7G3, ZNF560, RAD23A, OCEL1, ZNF506, SHFL, DMKN, CCDC9, PTBP1, NOVA2, MARK4, ZNF557, SAXO5, DIRAS1, PLIN5, ZNF562, MICOS13, ICAM1, OR1I1, OPA3, IRGC, ELSPBP1, ZBTB7A, ARRDC2, BAX, KLC3, GAMT, TMEM38A, TEAD2, PPAN, HNRNPM, ZNF283, LDLR, USE1, EXOSC5, PPAN-P2RY11, DMAC2, CATSPERD, RAB8A, FBN3, HNRNPUL1, GADD45B, ZNF493, RPS11, SLC1A5, DAZAP1, TNFSF14, PSG8, ARHGAP33, CACTIN, PDCD2L, PGLS, BBC3, ZFP82, STAP2, MED16, FGF22, MAP4K1, FAM32A, CCDC8, PSG6, PLPPR2, ZNF234, ZNF653, ZNF565, SYNE4, ZNF529, OR7A17, GAPDHS, ZNF180, KLF16, SERTAD1, PPM1N, NCCRP1, FFAR1, OR7G2, UPK1A, ZNF420, PAF1, JUNB, ZNF254, COX6B1, LSR, AKAP8, NANOS3, KRI1, RBM42, SLC8A2, SAMD1, XAB2, PDE4A, RLN3, RAVER1, PSG4, DPY19L3, PNPLA6, SARS2, RPS28, IL12RB1, OR10H5, TSHZ3, APOC1, OAZ1, FTL, TSKS, RAB3D, LIN7B, GDF1, ZNF99, ARRDC5, SPRED3, ELANE, MAST1, CEACAM5, TTC9B, CYP4F11, MATK, PPP1R13L, ICAM3, ZGLP1, BST2, FCHO1, PLEKHA4, EFNA2, TCF3, JSRP1, KPTN, TM6SF2, ZNF404, CALM3, INSR, RGL3, FKBP8, USHBP1, ZNF850, NDUFS7, MCOLN1, MOB3A, NDUFA11, CTXN1, TUBB4A, NCLN, FCGBP, CEACAM19, FFAR2, PGPEP1, ZNF780B, AKAP8L, VMAC, ODAD3, CEBPG, PODNL1, LIPE, LYPD5, COMP, TRAPPC6A, ZNF791, CYP2B6, TMEM59L, RNASEH2A, SRRM5, DNASE2, TSLIG3C, ZNF433, TNPO2, APC2, ZNF564, CAMSAP3, MCEMP1, ZNF875, SYMPK, ZNF790, BCAM, NOSIP, GATAD2A, ZNF566, SAE1, TBC1D17, TRPM4, HSPB6, ZNF284, ZNF729, CEACAM6, ZNF121, GMIP, FBXL12, PLVAP, CARD8, COQ8B, ZNF155, COLGALT1, CYP4F22, ARID3A, BICRA, C19orf44, TJP3, FXYD1, IRF2BP1, ZNF492, ZNF440, FBXO46, RPL18A, PLIN3, OR7A5, C19orf73, REX1BD, PVR, SMG9, MPND, SYDE1, NMRK2, PEAK3, EID2, CCL25, ZNF91, LTBP4, BSPH1, MISP, AP2A1, ELAVL3, TPM4, CERS4, AP1M1, ZNF491, LGALS7, URI1, ZNF699, ZNF253, GRWD1, PLEKHG2, TMEM147, SPIB, LYL1, LRG1, SAFB2, CEBPA, FARSA, EML2, ICAM5, HSH2D, RCN3, CGB7, ERCC2, ZNF541, TLE2, TULP2, UBA52, CEACAM21, CLPP, PRKD2, ZNF540, ZNF526, ZNF431, ZNF585B, TSSK6, ZNF486, ADAMTSL5, ZNF85, SCAMP4, ISYNA1, GRIN2D, C19orf47, GPR108, CD320, SELENOV, ZNF823, SPC24, INAFM1, IZUMO4, C19orf53, EIF3G, HACL2, PROSER3, ATP4A, ZNF561, HAUS5, TLE6, PNMA8A, GET3, OR1M1, DNMT1, DHDH, CYP2A6, FUT3, ACP5, ZNF599, IGFL3, LHB, CHAF1A, PSG9, ZNF563, SDHAF1, RDH8, MEIS3, DKKL1, APOC2, ZNF222, ADGRE1, SLC25A41, CALR3, ZNF224, ZSWIM4, YJU2, DDA1, ZNF559, NKPD1, ZNF100, OR10H1, YJU2B, SIPA1L3, PPP1R37, SIN3B, PIH1D1, CARM1, TMED1, MYPOP, ZNF439, CRLF1, TRIR, SERTAD3, PDCD5, TICAM1, LGALS14, PPP1R14A, SF3A2, MAP2K7, DMWD, LONP1, TGFB1, SWSAP1, FSTL3, C19orf33, RPS19, MIDN, MBD3L5, LPAR2, CCDC61, GCDH, ZNF260, ATP13A1, POLRMT, RTBDN, GPI, POLD1, PIK3R2, MIER2, NFKBIB, PSMC4, CHST8, DDX39A, ZNF44, GYS1, PLD3, NFKBID, ZNF266, B9D2, CALR, SIRT2, SPHK2, EHD2, NANOS2, ZNF676, PLPPR3, DAND5, LEUTX, NDUFA7, FUT2, RPS15, TBCB, ICAM4, PTPRS, FBXO27, PALM3, TLE5, GPATCH1, TOMM40, MIA, WDR18, ATCAY, BEST2, FCER2, KDELR1, CIMAP1D, CKM, TYROBP, MAMSTR, C5AR1, ZNF317, SMARCA4, PSMD8, HRC, ZNF737, MEX3D, ANKRD24, GIPC3, TNFSF9, PPFIA3, GIPC1, ELAVL1, ELOF1, KANK3, ZNF738, VASP, BCKDHA, PIN1, ATP8B3, CEACAM16, RASAL3, CD79A, PRKACA, ZNF257, CD37, KANK2, ZNF708, ZNF573, TIMM29, NPHS1, ZNF428, ACER1, LGALS7B, TMEM143, DPF1, ZNF568, ZNF878, IGFL2, FUT1, RAB4B, SIX5, PEPD, BRD4, FKRP, ZNF714, LIG1, HSD11B1L, MAP1S, CIRBP, SUGP2, OR7E24, CLC, DMPK, CYP4F3, RAB3A, PRAM1, RELB, B3GNT3, IRGQ, MAP3K10, SLC35E1, FBXO17, NIBAN3, MAU2, ZNF430, CPAMD8, MARCHF2, RETN, POLR2E, TMEM91, PSG2, MPV17L2, ZNF136, PTOV1, ZNF554, TEKTIP1, PSG7, TEX101, CRB3, FXYD5, ZNF724, LRP3, CIC, MYH14, SLC7A10, CLEC4G, PLK5, ZNF345, DENND1C, AKT1S1, RYR1, SUPT5H, UQCR11, PRX, PEX11G, MYDGF, IFI30, HDGFL2, ZNF625, APOE, SEMA6B, SHC2, TMEM259, ZFR2, OR7G1, FOXA3, GADD45GIP1, PSG3, C5AR2, CYP2F1, ZNF101, RRAS, PRRG2, YIPF2, ABHD8, GPR4, WDR87, ZNF682, NPAS1, KIRREL2, ZNF558, DYRK1B, LMTK3, RFXANK, PLPP2, SNRNP70, MADCAM1, IFNL2, U2AF1L4, PLA2G4C, LRFN3, ZNF93, ALKBH7, MYBPC2, PTH2, ZNF490, FBXW9, ZNF473, CLEC4M, NUP62, APLP1, ADGRE3, UBA2, BSG, TYK2, ZNF793, COPE, KRTDAP, DOT1L, TECR, ZNF726, LMNB2, VSTM2B, HAMP, MRPL34, SPACA4, ZNF333, OLFM2, RPS16, PCSK4, REEP6, LIN37, RPL36, ZNF233, CRTC1, VRK3, POLR2I, RHPN2, EVI5L, CGB2, CLPTM1, MEGF8, SLC25A23, WIZ, PIP5K1C, TPRX1, PRODH2, PHLDB3, GDF15, EBI3, NDUFB7, BCAT2, RANBP3, F2RL3, NAPA, STXBP2, SMIM24, RGS9BP, CERS1, ANGPTL4, ZNF221, RASGRP4, MVB12A, MBD3L4, ZNF114, ILF3, ATF5, ZFP30, MLLT1, CEACAM20, AP1M2, HMG20B, TRMT1, OR7D2, MRPL4, RFX2, SYCE2, IRF3, POU2F2, MKNK2, ETHE1, ACTL9, ZNF443, PPP5C, LGALS4, GNG8, PSG5, PGLYRP1, CDC34, OR4F17, SYCN, TRIP10, CAPNS1, LINGO3, CILP2, PRR12, GPX4, QPCTL, SPINT2, PTGER1, C19orf38, CBARP, TMEM205, LSM4, OR7A10, KISS1R, CGB1, ZNF829, ADAT3, ZNF20, KCNN1, CNN2, DMRTC2, ALDH16A1, ANO8, CYP4F12, POLR1G, FCGRT, ZNRF4, DUS3L, MEF2B, ZNF626, MED25, CEACAM4, UHRF1, RNF126, IL27RA, FXYD3, RINL, B3GNT8, ZNF527, GGN, CCNE1, PAFAH1B3, ZNF567, ABCA7, PET100, EMC10, PPP1R15A, ABHD17A, TIMM44, MYO1F, JAK3, BABAM1, RSPH6A, KASH5, MFSD12, R3HDM4, TMIGD2, DACT3, NWD1, FGF21, DNM2, APBA3, ETV2, DCAF15, SLC27A1, NFIC, SGTA, CAPS, PTGIR, SIRT6, FOSB, TINCR, EEF2, PSG11, LSM7, SAFB, WDR83OS, NOTCH3, ONECUT3, MBD3L2, PCP2, QTRT1, NR2C2AP, IZUMO1, ECH1, THOP1, ANKRD27, SELENOW, HSD17B14, EPOR, EIF3K, CYP4F8, SNRPA, GNA15, CAPN12, MRPL54, C2CD4C, NAPSA, ZC3H4, ZBTB32, ERF, BCL3, NR2F6, S1PR4, ZNF607, SLC44A2, ZNF296, DLL3, KHSRP, SLC6A16, ZNF585A, ZNF763, TIMM13, NTF4, SBSN, ZNF43, YIF1B, THAP8, CEACAM1, COX7A1, ZNF302, CSNK1G2, ZNF442, APOC4, IL4I1, ZNF461, CHERP, ZNF555, GMFG, SCAF1, FSD1, PKN1, ZNF681, C3, SLC25A42, PRKCSH, EMP3, PBX4, SULT2B1, RASIP1, ZNF792, PLIN4, PNMA8B, HOOK2, ZNF226, CACNA1A, DEDD2, ZNF146, IQCN, MAST3, PAK4, HPN, IGFL1, ZNF30, CYP2A7, SLC39A3, COL5A3, CFD, IER2, GARRE1, CATSPERG, NR1H2, CCDC159, AXL, CLIP3, ACSBG2, ANGPTL6, SIGLEC16, GEMIN7, MAG, RPSA2, BORCS8-MEF2B, ZNF546, STRN4, ACTN4, ZNF229, ZNF208, TSPAN16, CD70, ZNF426, ZNF507, GTF2F1, ADAMTS10, USF2, SBNO2, HIF3A, TMEM221, HAPLN4, HIPK4, RAB11B, DOHH, TMEM161A, LRRC25, C19orf25, BRME1, DBP, SNAPC2, LYPD3, XRCC1, ZNF285, CELF5, CCDC97, SACK1E, GTPBP3, JUND, ZNF14, RPL13A, FEM1A, KCNJ14, DPP9, MYO9B, GRIK5, ZNF799, ARHGEF1, GSK3A, ATG4D, FAM174C, TMPRSS9, LGI4, SHD, LGALS13, FDX2, MAN2B1, ZNF559-ZNF177, GRAMD1A, CABP5, S1PR2, DHX34, REXO1, RPL18, ACTMAP, GZMM, ERCC1, CXCL17, UNC13A, FXYD7, SULT2A1, IFNL1, AKT2, NUMBL, EPS15L1, ATP1A3, DHPS, ZNF846, IGFL4, SPMAP2, TEKTL1, MED29, NTN5, NFIX, ZNF675, CLASRP, S1PR5, TPGS1, NOP53, CEACAM3, CDKN2D, ITPKC, ZNF177, ALKBH6, ZNF571, SCGB2B2, CYP2S1, SLC17A7, ZFP14, PRR19, FUT5, ELL, ZNF780A, BTBD2, CCDC124, FUZ, FZR1, PLAUR, SSBP4, SLC5A5, ADM5, FBL, TIPE1, ZNF383, NECTIN2, DDX49, SLC1A6, OR7D4, NDUFA13, TIMM50, CEACAM7, ZNF57, SMIM7, CYTH2, FAAP24, ZNF45, CD209, BLOC1S3, AMH, OR2Z1, SUGP1, KCNK6, ZNF227, ZNF570, CLEC17A, ZNF576, ZNF536, KCNA7, PSG1, GRIN3B, CNN1, ZNF441, ZNF556, FFAR3, AP3D1, CC2D1A, ZNF627, CREB3L3, FAM187B, ATP5F1D, ANGPTL8, CYP4F2, KLF1, PRSS57, SAMD4B, KCTD15, UQCRFS1, NUCB1, SIGLEC11, PIAS4, TBXA2R, LRRC8E, ZNF574, CGB8, ADGRL1, KCNC3, EXOC3L2, KDM4B, ERICH4, POP4, MUC16, CCNP, OR10H4, WDR88, PNKP, PLEKHJ1, ZNF235, UPF1, HNRNPL, PSENEN, WTIP, ZNF382, SNRPD2, ZNF225, HAUS8, MED26, C19orf12, CEP89, CASP14, ZNF230, NUDT19, ACP7, SPPL2B, KEAP1, RUVBL2, ZNF69, BCL2L12, ANKLE1, ECSIT, SCN1B, NCAN, LSM14A, ASF1B, WDR62, PRTN3, TMEM145, RAX2, CNFN, CD22, EID2B, DNAJB1, CADM4, PGLYRP2, ZNF112, HOMER3, CDC37, OR7C1, TRAPPC5, PRMT1, STK11, SH2D3A, NRTN, P2RY11, ZNF98, ARHGAP45, CRX, INSL3, ZNF358, ARMC6, PRR22, MRPS12, DOCK6, UBL5, LYPD4, CPT1C, CYP2A13, MBD3, KLF2

Column: 41467_2021_22478_MOESM11_ESM.xlsx-Del_Asian-TCGA-Unnamed_13
Caption: by DNA copy-number alterations at focal level were the amplifications of ERBB2 (17q17q12), WHSC1L1 (**8**)  Supplementary Data 8
Genes (134): ATG5, SNX14, HACE1, PPIL6, ME1, CCN6, SOBP, CDK19, CD164, HTR1B, DDO, AMD1, ARMC2, SYNCRIP, FOXO3, SIM1, CGA, TUBE1, POPDC3, CYB5R4, SEC63, ELOVL4, RARS2, NDUFAF4, RIPPLY2, MICAL1, GPR63, FAXC, TPBG, ANKRD6, MDN1, COQ3, LIN28B, TTK, IRAK1BP1, POU3F2, KLHL32, WASF1, RWDD2A, SH3BGRL2, C6orf163, GRIK2, FHL5, SENP6, CNR1, SESN1, QRSL1, AFG1L, GPR6, METTL24, GTF3C6, DOP1A, SRSF12, FILIP1, TRAF3IP2, FIG4, CASP8AP2, TENT5A, MMS22L, TBX18, PHIP, MAP3K7, BEND3, GJA10, SLC60A2, RPF2, PM20D2, MARCKS, PRSS35, HDAC2, PNISR, HS3ST5, MCHR2, SLC35A1, RNGTT, RTN4IP1, SCML4, LCA5, RFPL4B, REV3L, RRAGD, OSTM1, FYN, PREP, POPDC1, IMPG1, SNAP91, ASCC3, NT5E, BACH2, PDSS2, MRAP2, GABRR2, LAMA4, BCKDHB, PGM3, UBE2J1, CDC40, MTRES1, SLC16A10, LYRM2, FUT9, USP45, GJB7, FAM229B, FBXL4, ORC3, UBE3D, HTR1E, ZNF292, GABRR1, NR2E1, ZBTB24, PNRC1, CEP57L1, SMPD2, SPACA1, IBTK, CCNC, CEP162, SMIM8, AKIRIN2, EPHA7, CFAP206, UFL1, MANEA, SNX3, PRDM1, PRDM13, HMGN3, AK9, SLC22A16, FRK, MYO6

Column: 41467_2021_22478_MOESM11_ESM.xlsx-Del_Asian-TCGA-Unnamed_14
Caption: by DNA copy-number alterations at focal level were the amplifications of ERBB2 (17q17q12), WHSC1L1 (**8**)  Supplementary Data 8
Genes (37): FOXF1, GINS2, GSE1, CRISPLD2, ADAD2, TAF1C, NECAB2, EMC8, KLHDC4, HSBP1, MTHFSD, COX4I1, SLC38A8, MEAK7, CLMB, FOXL1, ATP2C2, MAP1LC3B, FBXO31, FOXC2, KIAA0513, IRF8, DNAAF1, JPH3, HSDL1, MLYCD, C16orf95, CIBAR2, MBTPS1, WFDC1, ZCCHC14, KLHL36, COTL1, ZDHHC7, USP10, OSGIN1, KCNG4

Column: 41467_2021_22478_MOESM11_ESM.xlsx-Del_Asian-TCGA-Unnamed_17
Caption: by DNA copy-number alterations at focal level were the amplifications of ERBB2 (17q17q12), WHSC1L1 (**8**)  Supplementary Data 8
Genes (353): SLC25A38, FBXW12, GNL3, CEP15, SLC25A26, NPRL2, NEK4, ITIH1, RHOA, SCAP, WNT5A, ZNF717, IMPDH2, RBM5, GNAI2, TMIE, HYAL2, FAM3D, CLASP2, HHATL, GPR62, CCDC71, IFRD2, GPR27, IQCF1, GADL1, C3orf62, MITF, SYNPR, PTPRG, PCBP4, MOBP, MST1R, MST1, ZNF662, TASOR, CYP8B1, WDR48, TLR9, TREX1, CRTAP, BSN, SLC22A14, LIMD1, EXOG, CACNA2D3, LRTM1, CRIPTO, RPL29, ALAS1, HYAL3, XYLB, C3orf18, CADPS, ABHD14A, IP6K2, QRICH1, FRG2C, RPL14, SLC6A20, TUSC2, RBM15B, ARHGEF3, SNTN, MON1A, PRKCD, CNOT10, UBA3, CDHR4, DAG1, CXCR6, GRM2, SNRK, GPD1L, IHO1, KIF15, OSBPL10, DENND6A, FLNB, TMEM115, EOGT, GOLGA4, VIPR1, PTPN23, PDZRN3, POMGNT2, FEZF2, NME6, PTH1R, CCR8, IL17RB, SACM1L, TRAK1, ZNF35, LARS2, SEC22C, DLEC1, SCN11A, TMF1, ITIH3, MAP4, KBTBD8, RPP14, FAM107A, PDHB, FOXP1, ABHD14B, ARPP21, DNASE1L3, PROK2, PHF7, ZNF660, TCTA, ACVR2B, HYAL1, PLXNB1, SEMA3F, TOPAZ1, SMARCC1, UCN2, ULK4, C3orf49, DYNC1LI1, CCR2, ZNF620, CAMP, MYL3, CELSR3, ZKSCAN7, PFKFB4, RFT1, SLC26A6, KIAA1143, ERC2, CFAP20DC, USP19, P4HTM, ABHD6, ACY1, LSMEM2, STIMATE-MUSTN1, PLCD1, PBRM1, CCDC66, SLC38A3, ANO10, KLHL40, ZBTB47, CCR3, GNAT1, CNTN3, STAC, VILL, KRABD1, PRSS50, NCKIPSD, LZTFL1, ATXN7, ITIH4, DCP1A, THOC7, IQCF6, CCR1, CCK, UQCRC1, UQCC5, PRICKLE2, DALRD3, TKT, GXYLT2, KCTD6, DNAH12, RBMS3, IQCF2, EIF4E3, NBEAL2, ZNF501, CMTM7, RRP9, SFMBT1, EPM2AIP1, TRAIP, CISH, SS18L2, IP6K1, XIRP1, USP4, MYD88, ZDHHC3, APPL1, STT3B, CCDC12, GLYCTK, PPP4R2, MANF, CYB561D2, CHDH, ARF4, CACNA2D2, CMTM6, PRKAR2A, TAFA1, DNAH1, MAPKAPK3, KLHL18, EIF1B, SUCLG2, UBP1, CSPG5, DCAF1, SCN10A, CMC1, STIMATE, WDR82, FYCO1, GASK1A, HEMK1, ZNF860, TGFBR2, SEMA3G, CMTM8, ELP6, UBA7, ARL6IP5, EOMES, GPX1, GLT8D1, OXSR1, NDUFAF3, ZNF502, TCAIM, RNF123, SELENOK, SHISA5, KLHDC8B, NICN1, DHX30, RPSA, TMEM89, CX3CR1, CCRL2, ZNF621, EBLN2, ATRIP, CLEC3B, CDCP1, FRMD4B, CDC25A, WDR6, DOCK3, ABHD14A-ACY1, RTP3, ALS2CL, RAD54L2, PARP3, CCR4, RBM6, ZNF619, ROBO1, FBXL2, LTF, LRRC2, ZNF589, ENTPD3, SLC4A7, GMPPB, APEH, CTDSPL, COL7A1, CCDC51, LYZL4, TMEM42, TEX264, STAB1, TNNC1, RASSF1, SUSD5, MUSTN1, BAP1, LRRFIP2, AMT, ITGA9, LMOD3, MAGI1, ROBO2, CACNA1D, HIGD1A, PPM1M, CAMKV, ACTR8, ASB14, TMPPE, ADAMTS9, TTC21A, KIF9, DCLK3, SLC25A20, ZMYND10, CTNNB1, DUSP7, TMA7, PSMD6, LRIG1, RYBP, TMEM158, CCDC13, ACOX2, IL17RD, TAFA4, ZNF197, GLB1, AMIGO3, NISCH, CSRNP1, CCR9, NKTR, IQCF3, TWF2, TRIM71, ZNF445, ZCWPW2, FHIT, EXOSC7, XCR1, IQCF5, PXK, GORASP1, SETD2, ABHD5, INKA1, PDE12, CCR5, GBE1, TRANK1, MYRIP, HESX1, SCN5A, SHQ1, NT5DC2, MLH1, ACAA1, TGM4, SLMAP, SPATA12, SEMA3B, POC1A, SPINK8, SLC22A13, AZI2, SPCS1, PDCD6IP, LAMB2, ARIH2

Column: 41467_2021_22478_MOESM11_ESM.xlsx-Del_Asian-TCGA-Unnamed_18
Caption: by DNA copy-number alterations at focal level were the amplifications of ERBB2 (17q17q12), WHSC1L1 (**8**)  Supplementary Data 8
Genes (104): NLN, BDP1, SERF1A, MOCS2, PPWD1, SMIM15, NDUFAF2, MIER3, ACTBL2, SLC30A5, CENPH, GZMK, DDX4, PLPP1, GPBP1, ITGA1, SGTB, NAIP, RNF180, HEXB, FST, IL6ST, NSA2, FAM169A, FOXD1, PDE4D, NDUFS4, MCCC2, GFM2, MRPS27, PLK2, SETD9, GTF2H2C_2, ARHGEF28, RAD17, GPX8, SREK1, EMB, GTF2H2C, UTP15, TRIM23, CARTPT, LRRC70, PARP8, MAP3K1, ADAMTS6, MAP1B, CCNB1, MTREX, ITGA2, HSPB3, GTF2H2, TRAPPC13, CDK7, BTF3, ENC1, ANKRD55, TAF9, SHISAL2B, DEPDC1B, ZSWIM6, SNX18, PIK3R1, FCHO2, TNPO1, MAST4, MARVELD2, CWC27, HTR1A, ERCC8, CDC20B, ESM1, IPO11, SERF1B, ARL15, CD180, TMEM171, ISL1, PTCD2, SMN2, PELO, GZMA, ERBIN, SMN1, CCDC125, GCNT4, ANKRA2, CCNO, SLC38A9, ZNF366, DIMT1, KIF2A, ELOVL7, KGD4, IL31RA, MCIDAS, GAPT, SREK1IP1, RAB3C, TMEM174, OCLN, CENPK, RGS7BP, DHX29

Column: 41467_2021_22478_MOESM11_ESM.xlsx-Del_Asian-TCGA-Unnamed_20
Caption: by DNA copy-number alterations at focal level were the amplifications of ERBB2 (17q17q12), WHSC1L1 (**8**)  Supplementary Data 8
Genes (95): AP5S1, FKBP1A, RAD21L1, C20orf141, GFRA4, PCNA, NSFL1C, SIRPB2, ADISSP, C20orf96, PSMF1, MAVS, MCM8, GNRH2, DEFB125, CENPB, CDS2, RBCK1, RSPO4, VPS16, ADRA1D, ZNF343, SIRPD, TRIB3, NOP56, ADAM33, SDCBP2, NRSN2, PRNP, SPEF1, TMC2, IDH3B, SOX12, EBF4, DNAAF9, LRRN4, ZCCHC3, CSNK2A1, TMEM230, FASTKD5, TMEM239, SIGLEC1, STK35, TMEM74B, RNF24, PTPRA, TMX4, C20orf202, UBOX5, DEFB128, FAM110A, SLC23A2, SNRPB, SIRPA, PCED1A, PANK2, SRXN1, ATRN, SCRT2, CHGB, TCF15, DEFB129, GPCPD1, TGM3, BMP2, SLC4A11, SIRPG, DDRGK1, DEFB127, AVP, SNPH, MRPS26, PDYN, ITPA, HSPA12B, CRLS1, HAO1, SHLD1, PROKR2, RASSF2, OXT, ANGPT4, SMOX, CDC25B, DEFB126, TBC1D20, SIRPB1, DEFB132, TGM6, TRMT6, PRND, CPXM1, SLC52A3, PLCB1, FERMT1
